Source: Rummagene, which extracts columns of genes from supplementary tables. Genes are given as human symbols even where the study used another organism, and not in the table's order.

Genes (51): AK2, ALAS1, ALDH1B1, ATAD1, ATP5MJ, ATPAF2, COQ8A, COX7A1, DARS2, DNAJC30, ETFDH, FH, GLRX5, HADH, HIGD2A, IMMT, ISCA2, L2HGDH, LRPPRC, MCEE, MDH2, MMUT, MRPL15, MRPL2, MRPL4, MRPL44, MRPS18C, MTARC2, NDUFA9, NDUFAB1, NDUFAF2, NDUFS4, NDUFS6, NDUFV2, NFU1, NUDT6, OCIAD2, OGDH, PCCA, PTGES2, PTGR3, REXO2, SDHA, SLC25A22, SLC25A3, SOD2, TCAIM, TFAM, TOMM20, VARS2, VDAC1
Column: Table_4.xlsx-3-way_Overlap-Gene_Symbol
Caption: across tissues. We first visualized differentially expressed proteins using a Venn diagram (Figure 4A, **Table S4**)  Click here for additional data file

Genes (77): ALDH1L2, ATP5F1C, ATP5F1D, ATP5IF1, ATP5MF, ATP5MK, ATP5PF, ATP5PO, C6orf136, CARS2, CKMT1A, CKMT1B, CLTC, COQ3, COXFA4, CTSB, DBT, DDX28, DGLUCY, DNAJA3, DNAJC19, DNAJC28, DRC9, ECHS1, ECI2, FIS1, FLAD1, FXN, GOT2, GSTK1, HDHD2, HDHD3, HSPD1, IARS2, LACTB, LAMP1, METAP1D, MPC1, MRPL13, MRPL14, MRPL37, MRPL43, MRPL46, MRPL53, MRPS24, MSRB2, MTIF2, MTX1, NAXD, NAXE, NDUFA12, NDUFA3, NDUFB9, NDUFS8, NDUFV3, NUDT8, OAT, OPA1, PDP1, PDPR, PGAM2, PGLS, POLG, PPOX, PRDX5, RB1CC1, RDH14, ROMO1, SFXN3, SLC25A29, TIMM22, TIMM23, TOMM22, UQCR10, UQCRHL, VDAC3, WIZ
Column: Table_4.xlsx-Heart-Liver_Overlap-Gene_Symbol
Caption: across tissues. We first visualized differentially expressed proteins using a Venn diagram (Figure 4A, **Table S4**)  Click here for additional data file

Genes (167): ABAT, ABCB8, ACAD10, ACAD11, ACADVL, ACBD5, ACOT12, ACOT8, ACOT9, ACOX1, ACSM3, ACTBL2, AGPS, ALDH18A1, ALDH1A1, ALDH1L1, ALDH4A1, AMT, ANXA5, APMAP, ARL8A, ARPC3, ASAH1, ATP6V0C, ATP6V1A, ATP6V1F, BAX, BCKDHA, BSG, CANX, CBR1, CBR4, CCDC51, CCDC90B, CISD1, CLYBL, COL6A3, CPS1, CRLS1, CTNNA1, CYB5R1, CYC1, D2HGDH, DCXR, DHRS7B, DHTKD1, DMGDH, DNAJC11, DPM3, DTD1, EARS2, ECH1, EEF2, EIF5A, ELAC2, ELMOD2, EMC8, ENPEP, FAHD1, FAHD2B, FHIT, FN1, GALNS, GLB1, GLYR1, GNPAT, GPAM, GPI, GPX4, GRPEL1, GUF1, GUK1, HAX1, HDHD5, HINT3, HOGA1, HSD17B12, HSD17B8, HSPA8, HSPA9, HTRA2, ISCU, KYAT3, LAMP2, LARS2, LDHA, LGMN, LONP2, LYRM7, MIF, MIMS2, MIX23, MLEC, MRPL27, MRPL3, MRPL41, MRPS17, MRPS18B, MT-ND1, MTFR1L, MTO1, MYH9, NDUFAF1, NDUFS2, NME6, NUDT19, NUDT7, OCIAD1, OXCT1, PAM16, PARS2, PC, PCBD2, PDE12, PDF, PDK1, PDSS1, PGAM5, PGRMC1, PIGS, PNKD, PRDX1, PRODH2, PTCD3, PXMP4, RAB1A, RAB24, RAB7A, RAB8A, RDH12, REEP6, RFK, RHOG, RMDN1, RPL12, RPL22, RPL8, SACM1L, SARDH, SDHAF2, SDHD, SEL1L, SFXN2, SLC25A11, SLC25A13, SLC25A26, SLC25A30, SLC25A32, SMPDL3A, SORD, SSR1, TDRKH, TFB1M, TIMM17A, TIMM29, TMEM126B, TMEM177, TMT1B, TPP1, TRMT10C, UQCC3, UQCC4, VCP, VDAC2, VPS13A, VWA8, ZBED5
Column: Table_4.xlsx-Kidney-Liver_Overlap-Gene_Symbol
Caption: across tissues. We first visualized differentially expressed proteins using a Venn diagram (Figure 4A, **Table S4**)  Click here for additional data file

Genes (62): AARS2, ACOT13, AFG1L, AGPAT5, APOOL, ATP5PD, ATPAF1, BCKDK, CKMT2, COASY, COX15, COX5A, CPT1A, CRYZ, DAP3, DGUOK, DNAJC4, ECSIT, FOXRED1, GFM2, GOSR2, HSPE1, IDH3A, IVD, LDHD, MCAT, MCCC1, MIPEP, MLYCD, MPC2, MRPL10, MRPL38, MRPS10, MRPS23, MTHFD1L, MTRES1, MYH14, NDUFA6, NDUFA7, NDUFB5, NDUFB7, PECR, PITRM1, PNPT1, POLDIP2, PPA2, PRODH, PRXL2B, PXMP2, RMND1, RTN4IP1, SLC25A42, SPG7, STOML2, SUPV3L1, TIMM17B, TMEM126A, TMEM186, TOMM40L, TRAP1, TSFM, YME1L1
Column: Table_4.xlsx-Kidney-Heart_Overlap-Gene_Symbol
Caption: across tissues. We first visualized differentially expressed proteins using a Venn diagram (Figure 4A, **Table S4**)  Click here for additional data file

Genes (100): ABHD10, ABHD11, ACAD8, ACSS1, ACTR1B, ADCK1, ADIPOQ, AFG3L2, ALDH2, ALDH5A1, ANKRA2, ANKRD60, ANTKMT, ATP5F1A, ATP5MC2, BCL11B, BOLA1, BPHL, CDH13, CHCHD6, CISD3, COQ4, COX4I1, COX7A2, CPT1B, CYB5B, DHRS1, DMAC1, DTYMK, ECHDC1, ECHDC2, ENO1, ETFB, FAM162A, GLUD1, GPX1, HADHB, HARS2, HEATR1, HIBCH, HINT2, HK1, HSD17B10, IDE, IDH3G, MACROD1, MGST3, MRPL16, MRPL17, MRPL19, MRPL23, MRPL45, MRPL50, MRPS11, MRPS28, MTERF2, MTX2, MYH4, MYH6, MYH7, NARS2, NDUFA1, NDUFA11, NDUFAF3, NDUFB4, NDUFB6, NIT1, NQO1, NUBPL, OPRM1, OR5K1, PCYOX1L, PLPBP, POLRMT, RAB10, RDX, SAMM50, SCCPDH, SDHC, SERHL2, SLC25A15, SLMAP, SMG1, SUCLG1, TAMM41, TEFM, THEM4, TIMM21, TIMM8A, TIMM9, TIMMDC1, TMEM143, TOMM40, TOMM6, TOMM7, TRMU, U2AF2, UBN1, UBR1, UCP3
Column: Table_4.xlsx-Heart_Only-Gene_Symbol
Caption: across tissues. We first visualized differentially expressed proteins using a Venn diagram (Figure 4A, **Table S4**)  Click here for additional data file

Genes (390): ABCA3, ABCA6, ABCB6, ABCB7, ABCC2, ABCD3, ABHD3, ABR, ABRACL, ACADM, ACADS, ACAT1, ACE, ACLY, ACO1, ACOT11, ACSM2A, ACSS3, ACYP2, ADCK2, ADH1C, AGA, AIFM1, AKR1A1, ALB, ALDH7A1, ALDH9A1, ALPL, ARF1, ARF4, ARHGDIA, ARL1, ARL2, ARL3, ARL8B, ARPC4, ASH1L, ATAD3A, ATL2, ATL3, ATOX1, ATP12A, ATP1A1, ATP1A4, ATP2B1, ATP2B4, ATP5F1B, ATP5MG, ATP5PB, ATP6V1C1, ATP6V1G1, ATP9A, AURKAIP1, B3GLCT, BCL11A, BCO2, BNIP3, C1QBP, C3, CA5A, CA5B, CAD, CALB1, CAT, CCDC127, CD36, CD81, CDHR2, CHCHD1, CHCHD10, CKAP4, CLDN10, CLDN2, CLIP1, CLPP, CMC1, CNPY2, COL6A1, COMTD1, COQ5, COQ6, COQ7, COX20, COX8A, CPM, CPOX, CPQ, CPT2, CTSA, CTSC, CTSV, CUBN, CYB5A, CYP24A1, CYP27A1, CYP2E1, CYP4B1, DAB2IP, DAD1, DECR2, DERL1, DHODH, DNAJC13, DNLZ, DOK1, DSTN, DUT, EEF1A1, ELOVL1, EMC1, EMILIN1, ENDOG, ENTPD5, ERAL1, ESD, ETFBKMT, ETFRF1, FAH, FAM151A, FAR1, FASTKD2, FDX1, FDX2, FLNA, FLNB, FMO2, FN3K, FUNDC1, FUNDC2, GAA, GADD45GIP1, GALNT11, GATD3, GC, GDI2, GFER, GHITM, GLG1, GLS, GNB1, GNG12, GPD1, GPSM1, GPT2, GRPEL2, GSN, GSTA3, GSTM5, GSTZ1, GTPBP10, H1-2, H2AZ2, HDLBP, HEBP1, HELT, HKDC1, HMX1, HPDL, HSD11B2, HSDL1, HSPG2, HYOU1, IAH1, IDH1, IDH3B, IMMP1L, ITGA3, ITPR1, ITPR2, KGD4, KLHDC7A, KRT14, LAMB1, LAMC1, LAMC3, LDHB, LHX3, LIPT1, LMF2, LOC102724023, LRP2, LRRC45, LYPLAL1, LYRM4, LYZ, MADD, MANBA, MCUR1, MDH1, MDP1, METTL26, MFN1, MGAM, MICOS13, MICU1, MICU2, MICU3, MPP1, MPV17, MRM1, MRPL12, MRPL33, MRPL42, MRPL47, MRPL51, MRPL52, MRPL57, MRPL58, MRPS12, MRPS2, MRPS31, MRPS5, MRRF, MRS2, MSN, MSRA, MT-ND3, MTFMT, MTFP1, MTFR1, MTG2, MTPAP, MTRF1, MUTYH, MYH10, MYH11, MYO7B, NADK2, NAGA, NANOS2, NAPSA, NAT8, NCCRP1, NCSTN, NDRG1, NDUFA5, NDUFS7, NFS1, NHERF1, NHLRC3, NID1, NID2, NME1, NME2, NME3, NME4, NOP58, NPHP4, NUDT13, OPA3, OR51G1, OSTC, OTC, OXSM, PAFAH2, PAICS, PARL, PCBD1, PCK2, PDHA1, PDHB, PDHX, PDSS2, PDZK1, PDZK1IP1, PET117, PEX12, PEX26, PGAP1, PHB1, PHB2, PHLPP2, PIPOX, PKM, PLS1, PPIF, PPM1K, PPT1, PRCP, PRELID1, PRELID2, PRXL2A, PSEN2, PTBP1, PTCD2, PTRHD1, PUS1, PYCR2, RAB11A, RAB18, RAB27A, RAB31, RAB35, RAB39A, RAB4A, RAB8B, RAB9A, RALB, RAP1A, RAP1B, RBFA, RCC1L, RHOT2, RIDA, RMDN3, RNF17, RPL17, RPL18A, RPL7, RPN1, RTN3, RTN4, S100A6, S100G, SCO1, SCPEP1, SDHAF1, SDHB, SEC22B, SELENBP1, SELENOT, SERPINF1, SFXN1, SHMT2, SIRT5, SLC12A3, SLC12A7, SLC22A2, SLC22A7, SLC23A1, SLC25A12, SLC25A17, SLC25A20, SLC25A21, SLC25A34, SLC25A5, SLC25A51, SLC26A1, SLC27A2, SLC30A9, SLC37A4, SLC3A2, SLC4A4, SLC5A2, SLC8A1, SLIRP, SMIM12, SMIM8, SMPX, SNAP23, SOD1, SPTAN1, SPTBN1, SSR4, STAG2, SUGCT, SUOX, SURF4, SYNE1, SYNJ2BP, TAGLN2, TALDO1, TCN2, TDRD6, TGM1, THEM6, THRAP3, TLN1, TMEM135, TMEM160, TMEM256, TMEM33, TMLHE, TMX2, TPI1, TRUB2, TSPO, TYSND1, UGGT1, UQCC2, UQCR11, UQCRC1, USP2, VAMP8, VIL1, VNN1, VPS13D, WEE2, YBEY, YWHAE
Column: Table_4.xlsx-Liver_Only-Gene_Symbol
Caption: across tissues. We first visualized differentially expressed proteins using a Venn diagram (Figure 4A, **Table S4**)  Click here for additional data file

Genes (416): AASS, ABCD2, ACAD9, ACOT2, ACOT4, ACSL1, ACSM1, ACSM5, ADO, ADTRP, AGK, AGMAT, AGPAT1, AGPAT3, AGXT, AGXT2, AK3, AKAP1, AKR1C4, AKTIP, ALDH1A3, ALDH3A2, ALDH6A1, ALDOB, ALG2, ALMS1, AMACR, ANGEL2, APOB, APOE, APOM, ARG1, ARL6IP1, ARL6IP5, ARMC10, ARSA, ASS1, ATP5MF-PTCD1, ATP6V0D1, BAK1, BCAP31, BDH2, BHMT, BLVRB, BMP3, BNIP3L, C15orf40, C4A, C4B, C8G, CALU, CAPZB, CARD19, CBS, CCDC150, CCDC47, CDH7, CDK5RAP3, CDS2, CERS2, CES3, CFB, CHCHD4, CHCHD7, CISD2, CLPTM1, CMC2, CNIH4, CNN3, COA3, COA8, COQ8B, COQ9, COX10, CRELD2, CROT, CTH, CTSH, CUTA, CYP1A2, CYP2B6, CYP3A5, CYP3A7, CYP4A22, CYP4F3, CYP4F8, CYP4V2, CYP7B1, DBI, DCAKD, DDRGK1, DENND1B, DHCR24, DHCR7, DHDH, DHRS7, DLAT, DMAC2, DMAC2L, DNAH3, DNAJA1, DNAJA2, DNAJC15, DNAJC25, DNAJC3, DYNLL2, ECHDC3, EDARADD, EGFR, EHMT1, EIF3F, ELOC, EMC4, EPDR1, EPHX2, ERAP1, ERCC5, ERLIN2, ERMP1, ERP44, ESYT1, ETFA, FAABTP, FAAH, FABP1, FABP2, FABP4, FADS2, FARSA, FASTKD4, FASTKD5, FGA, FGG, FKBP1A, FMO1, FMO4, FMO5, FNDC3A, FPGS, GAPDH, GCDH, GCSH, GFM1, GGCX, GLDC, GLOD4, GLS2, GLUL, GLYAT, GNB2, GNMT, GNS, GRHPR, GRSF1, GSR, GTPBP8, GUSB, H6PD, HACD2, HACL2, HAGH, HEXA, HGSNAT, HMGCL, HMOX2, HP, HPD, HSCB, HSD17B11, HSD17B6, HSD3B7, HSP90AB1, HSP90B1, IDI1, IMMP2L, ITGB1, ITIH2, IYD, KCNJ3, LACTB2, LAMTOR1, LAMTOR2, LAMTOR5, LCLAT1, LETM1, LETMD1, LGALS9B, LMAN2, LMF1, LPGAT1, LYRM2, MAGT1, MAIP1, MAN2B1, MAOB, MARS2, MBL2, MCCC2, MCEMP1, MCL1, MCU, ME2, MECR, MED12L, METTL15, MFN2, MGA, MGLL, MIA3, MISO1, MOGS, MPDU1, MPST, MRM2, MRPL1, MRPL11, MRPL18, MRPL22, MRPL24, MRPL28, MRPL48, MRPS18A, MRPS22, MRPS25, MRPS27, MTARC1, MTCH2, MTDH, MTHFD1, MTHFS, MTRF1L, MTRFR, MTTP, MTX3, MUL1, MYL6, NBAS, NCEH1, NCLN, NDUFA2, NDUFA8, NDUFB11, NDUFC2, NDUFS1, NDUFS3, NDUFV1, NIPSNAP3A, NIT2, NLN, NLRX1, NOA1, NSDHL, NUDT2, OMA1, OR5W2, OS9, OXA1L, OXLD1, P4HB, PAQR9, PARK7, PCYOX1, PDCD6, PDIA3, PDIA5, PDIA6, PDK2, PEX13, PEX2, PEX5, PEX6, PGGHG, PGRMC2, PHYH, PIK3C2A, PLG, PM20D1, PMPCB, PNMA3, PPIA, PPIB, PPP2R2D, PPT2, PRAF2, PRDM6, PREB, PREPL, PRKCSH, PRPF31, PUSL1, PYROXD2, QDPR, RAB1B, RAB22A, RAB4B, RAB5B, RAB6A, RARS2, RDH16, REEP5, RETSAT, RHBDD1, RHOT1, RPL11, RPL13, RPL18, RPL19, RPL26, RPL27, RPL28, RPL30, RPL31, RPL37A, RPL5, RPL6, RPL7A, RPL9, RPLP2, RPS11, RPS12, RPS13, RPS14, RPS15A, RPS19, RPS23, RPS25, RPS27L, RPS5, RPS9, RPUSD4, SAYSD1, SDHAF3, SDHAF4, SDR42E1, SDS, SEC61A1, SEC61B, SEC61G, SEC63, SELENOK, SELENOO, SEMA7A, SERPINA1, SERPINA3, SFXN5, SGMS2, SIGMAR1, SLC15A1, SLC25A16, SLC25A19, SLC25A23, SLC25A25, SLC25A37, SLC25A45, SLC27A5, SLC35A3, SLC39A7, SLC67A1, SNX4, SPCS1, SPCS2, SPCS3, SRXN1, SSR3, STBD1, STOM, STT3A, SUCLG2, SUCNR1, TAP2, TAPBP, TARS2, TBL2, TF, THNSL1, TIMM13, TIMM44, TK2, TMED10, TMEM120A, TMEM147, TMEM205, TMEM242, TMEM70, TMEM86B, TMT1A, TOMM70, TOR1A, TRAM1, TRNT1, TTN, TUBB4A, TXN, TXNDC5, TXNRD2, UBE2G2, UFC1, UGT1A1, UGT1A6, UGT2A3, UGT2B10, UGT2B17, UGT2B28, UGT2B7, UGT3A1, UQCRQ, USP30, VAMP7, VAPA, VCL, VMA22, VMP1, XIRP2, YARS2, YWHAB, ZNF536
Column: Table_4.xlsx-Kidney_Only-Gene_Symbol
Caption: across tissues. We first visualized differentially expressed proteins using a Venn diagram (Figure 4A, **Table S4**)  Click here for additional data file

Paper: PMC6923683
